Paper: PMC10357739
Gene lists read by software from the paper's tables and supplementary files (Rummagene). Names were converted to human gene symbols, whatever the organism studied; row order is not kept.

Column: 13045_2023_1467_MOESM1_ESM.docx-0-Antibody
Caption: BCA protein assay kits (Beyotime, Shanghai, China). The total protein lysates were separated by **1**  Additional file 1
Genes (9): POU5F1, CD68, TYRO3, MERTK, KRT19, CXCR4, AXL, GAPDH, PROM1

Column: 13045_2023_1467_MOESM1_ESM.docx-1-Genes
Caption: BCA protein assay kits (Beyotime, Shanghai, China). The total protein lysates were separated by **1**  Additional file 1
Genes (9): IL2, CXCR4, POU5F1, MERTK, IL10, GAPDH, PROM1, AXL, TYRO3
